Paper: PMC10873509 (part 2 of 2)
Gene lists read by software from the paper's tables and supplementary files (Rummagene). Names were converted to human gene symbols, whatever the organism studied; row order is not kept.

Column: 41598_2024_54302_MOESM4_ESM.xlsx-enhancers_DEG_TD30vsiPSC-confident_set2_DEG
Genes (500): ACHE, ACKR3, ACOT7, ACP1, ACRBP, ACTL6B, ADCY8, ADPGK, AFAP1, AHCY, AIPL1, AKAP12, ALDH1B1, ALDH4A1, ANAPC1, ANGPTL2, ANKEF1, AP1M2, AP2S1, APCDD1, APRT, AQP3, ARHGDIG, ARHGEF37, ARID3A, ARL4C, ARL4D, ARPC1A, ARPC3, ARRDC3, ARSG, ASAP2, ASIC1, ATAT1, ATOSB, ATP2B4, ATP5MC2, ATP6V0E1, ATPAF2, AUNIP, BACH2, BAMBI, BARHL1, BCL2L11, BCL6, BLCAP, BLOC1S4, BMP6, BOD1, BRCA2, C11orf24, C11orf58, C1QL4, C1RL, C3orf62, CA4, CABLES1, CACNA1G, CALM2, CALML6, CAMK2D, CAMTA1, CASZ1, CCDC82, CCND1, CCNJL, CD4, CD40, CDC42BPG, CDCA3, CDIPT, CDNF, CEBPB, CELSR1, CELSR3, CENPA, CEP135, CFAP184, CHRAC1, CHRNA6, CHRNB2, CHSY1, CITED2, CLDN4, CMIP, CMTM5, CNTNAP5, COL1A1, COPZ2, COTL1, CPSF4L, CRACD, CRB2, CREG2, CSPG5, CSTPP1, CTHRC1, CTSO, CUL4A, CUX1, CXXC5, CYP11A1, CYP27A1, CYP46A1, CYTL1, DAPK2, DDIT4, DDX27, DIP2B, DLG5, DLX3, DMC1, DNAAF5, DNAJC27, DNPH1, DOCK3, DPP3, DPYSL5, DRAP1, DUSP1, DUSP28, DUSP4, EBF1, ECE1, EEF1A1, EEF2, ELFN1, EN1, ENDOV, ENG, ENOX1, EPHA2, EPHA4, EPHB1, EPHB2, EPOP, ERI1, ESCO2, ETS2, ETV4, F12, FAM114A1, FAM131C, FAM168A, FAM174B, FAM193A, FAM194C, FAM234A, FAM53B, FASN, FBXL16, FCN3, FGF18, FGR, FLNB, FLRT1, FMOD, FNIP2, FOXC1, FOXH1, FOXL1, FRMD3, FRMD4A, FTL, FYN, GALNT10, GALR3, GARNL3, GAS2L2, GATAD2B, GBF1, GDF15, GDPD5, GFAP, GHRH, GINS2, GJD3, GLI3, GLYCTK, GNG13, GPC1, GPR3, GPR37, GPR61, GPR84, GPSM1, GRB2, GRID1, GRK5, GRM4, GRPEL1, GRTP1, GSG1L, GSTZ1, H2BC26, HDHD5, HEG1, HES3, HGFAC, HHIPL1, HIP1, HIVEP2, HLA-DOA, HMCN1, HNF1A, HNRNPA1, HNRNPU, HOXA6, HPCAL1, HSP90AA1, ID1, ID4, IER3, IGDCC3, IGF2BP3, IGFBP5, IGSF21, INHBE, IP6K3, IRF2BP2, ITGB5, ITM2C, JADE2, KANSL1, KCNB1, KCNH1, KCNIP2, KCNJ6, KCNK3, KCNK9, KCNN3, KIF14, KIF26B, KLF4, KLHDC8B, KRT10, LACTB2, LAMC3, LBH, LDLRAP1, LEMD1, LGALS3BP, LIAT1, LPIN3, LRCH1, LRFN1, LRFN5, LRMDA, LRRC14B, LRRC27, LRRC28, LRRC73, LRRTM2, LRTM2, LSG1, LSM4, LSP1, LY6G5B, LY6H, MAD2L2, MAML3, MAN2A2, MANF, MAP6, MAPRE3, MARCHF4, MASP1, MC5R, MCL1, METTL3, MMP17, MND1, MOK, MORN3, MRPL28, MRPS18A, MRPS28, MSI1, MST1, MTMR4, MTSS2, MVK, MYCN, MYL12B, MYORG, NADK, NAV1, NCAPH, NDUFAF4, NEK9, NEO1, NFKB2, NNMT, NOS1AP, NOTCH1, NPTX1, NR2E3, NRP1, NSD1, NSG2, NT5DC2, NTMT1, NUAK1, OLFM1, OPN5, OPTC, ORC1, PADI2, PAFAH2, PARP10, PARVB, PCDH1, PCDH9, PCLAF, PDGFA, PIEZO2, PIK3C2B, PIM1, PITPNM2, PKNOX2, PLCH2, PLCXD2, PLEKHA6, PLK2, PLXND1, PNMA8B, POC1A, POLR3K, POP5, PPA1, PPID, PPP1CB, PPP1R18, PPP1R3E, PRDM11, PRDM12, PREP, PRICKLE1, PRMT2IP, PRND, PROZ, PRRT1B, PRRT2, PRRX2, PSD2, PSMA7, PSMD6, PSMG3, PTGR2, PTK7, PTTG1IP, PTX3, PVRIG, PXN, QARS1, QNG1, RAI1, RAMP1, RASGRP2, RCE1, REEP1, RERE, RFTN1, RGS20, RHOG, RNF130, RNF212, ROR2, RPH3AL, RPL10A, RPN1, RPS19BP1, RPS21, RPS24, RRM2, RSPH3, RTN4R, RTN4RL1, RTP5, SAMD10, SART3, SCAMP2, SCARA5, SCGB1A1, SCOC, SDC3, SDK1, SEPTIN3, SEZ6, SF3B4, SFMBT2, SFR1, SH2D3C, SHROOM3, SIL1, SLC17A6, SLC22A17, SLC22A23, SLC22A7, SLC25A51, SLC2A8, SLC35D4, SLC6A12, SLC6A13, SLC6A6, SLC75A1, SLC7A10, SMARCC1, SMIM47, SNAI2, SNRPA1, SNTG2, SNU13, SORCS2, SOX4, SP9, SPATA20, SPEN, SPOCD1, SRGAP1, SRXN1, ST3GAL1, STH, STPG4, SUPT16H, SUSD6, SYT4, SZRD1, TACC1, TAFA3, TAFA5, TAGLN3, TBX6, TCF3, TCP11, TERT, TEX54, TFRC, THEMIS2, THG1L, TLCD2, TMEM151A, TMEM158, TMEM92, TMSB4X, TNIP2, TNNC2, TNS1, TPI1, TPRN, TPX2, TRAPPC9, TRDMT1, TRIAP1, TRIB3, TRIM50, TRIO, TRIP13, TROAP, TRPM5, TSPAN17, TSPAN18, TSPAN5, TSPAN9, TTBK2, TTC22, TULP4, UCN2, UGDH, UNG, UQCR11, USB1, USP46, UST, UVSSA, VAMP3, VARS1, VASN, WASF2, WNT7A, WWTR1, YIPF2, ZAP70, ZC3H12A, ZC3H12D, ZDHHC22, ZFP36L1, ZFP36L2, ZFPM1, ZFYVE28, ZMIZ1, ZNF251, ZNF32, ZNF521, ZNF536, ZNF609, ZNF703, ZNF750, ZNF843, ZP3

Column: 41598_2024_54302_MOESM4_ESM.xlsx-enhancers_DEG_TD30vsiPSC-proximity_DEG
Genes (1654): A3GALT2, ABCA13, ABCB9, ABHD11, ABHD12B, ABHD15, ABHD17B, ABHD6, ABLIM2, ABLIM3, ABRACL, ACAT1, ACBD3, ACCSL, ACOX2, ACR, ACRBP, ACTC1, ACTR2, ACVR1B, ADAM19, ADAMTS14, ADAMTS18, ADAMTS5, ADAMTS7, ADAMTS9, ADARB2, ADCY1, ADCY10, ADCYAP1R1, ADD3, ADGRA1, ADGRA2, ADGRB2, ADGRE2, ADGRE5, ADM2, ADNP2, ADORA2A, ADPGK, ADPRHL1, ADRA2B, ADRM1, ADSL, AEBP1, AGAP1, AGER, AGMO, AGO3, AGPAT3, AGPAT4, AHNAK2, AHRR, AIF1L, AIFM3, AIMP2, AKAP1, AKAP5, AKAP6, AKNAD1, AKT1S1, ALDH1B1, ALLC, ALPK3, AMBP, AMD1, AMIGO1, ANAPC16, ANGPTL2, ANK2, ANKRD1, ANKRD24, ANKRD40, ANKRD9, ANKS6, ANO4, ANO6, ANO9, ANP32A, ANPEP, ANXA3, AP3S1, APOA1, APOD, APOL4, AQP5, ARC, ARHGAP28, ARHGAP32, ARHGAP9, ARHGEF12, ARHGEF16, ARHGEF17, ARHGEF3, ARHGEF38, ARL11, ARL14, ARL4C, ARL5C, ARPC1B, ASAP2, ASB16, ASB2, ASF1B, ASGR1, ASGR2, ASPA, ASPDH, ASPNAT, ASS1, ATAT1, ATF3, ATG101, ATP12A, ATP1A2, ATP1B2, ATP2A3, ATP2B2, ATP6V0E1, ATP6V1E1, ATP8B3, ATPAF2, ATXN7L3, AVIL, AXIN1, B3GAT1, B4GALT1, B4GALT5, BAG2, BAHCC1, BAIAP3, BCAR1, BCAT2, BCL2L10, BCL7A, BCL7B, BFSP2, BHLHA15, BHLHE40, BICD1, BICDL1, BLOC1S4, BMF, BNIP5, BOC, BOK, BRF1, BTBD16, C10orf90, C14orf132, C16orf82, C16orf96, C19orf38, C1QTNF3, C20orf203, C3orf62, C4orf36, C5orf22, C5orf47, C6orf118, C6orf120, CABLES1, CACHD1, CACNA1C, CACNA1E, CACNA1G, CACNB3, CACNG4, CADM1, CADPS, CALB2, CALCOCO1, CALM2, CALML6, CALN1, CAMK2A, CAMK2B, CAPN1, CAPN14, CAPN9, CAPZB, CARD10, CARHSP1, CARM1, CARS1, CASZ1, CAVIN1, CAVIN2, CBFA2T3, CBX4, CCDC141, CCDC154, CCDC17, CCDC188, CCDC191, CCDC33, CCDC63, CCDC87, CCDC92, CCIN, CCL2, CCM2L, CCNB3, CCND1, CCNG1, CCSAP, CCT7, CD22, CD247, CD248, CD276, CD300LG, CD34, CD4, CD9, CD93, CD99, CDC14B, CDC37, CDC42BPG, CDC42EP1, CDC42EP2, CDC42EP4, CDC45, CDC6, CDCA3, CDCA8, CDH3, CDHR2, CDHR3, CDIP1, CDIPT, CDK7, CDKL2, CDRT4, CDX1, CEBPZOS, CECR2, CELSR2, CENPA, CENPM, CENPV, CEP295NL, CEP41, CEP85, CFAP144, CFAP184, CFAP44, CFAP92, CGNL1, CHCHD4, CHD7, CHI3L1, CHIT1, CHRNA2, CHRND, CHST3, CHSY1, CIB4, CILP, CIMAP3, CIMIP2B, CKMT2, CLASP1, CLEC19A, CLIC4, CLIP2, CLIP4, CLMB, CLMN, CLMP, CLSTN2, CLTA, CLVS1, CMIP, CMKLR2, CMTM3, CMTM5, CMTM7, CMTM8, CNBP, CNDP1, CNDP2, CNFN, CNN3, CNTN2, CNTNAP1, COA4, COA7, COL16A1, COL26A1, COL27A1, COL2A1, COL6A2, COL8A2, COMTD1, COPE, COPS9, COQ10B, COQ3, CORIN, CORO1B, CORO2A, COTL1, COX14, COX19, CPA1, CPA2, CPAMD8, CPEB4, CPLANE2, CPNE9, CPSF3, CPSF4L, CRABP1, CRACD, CRB2, CREB3L1, CREB5, CRISPLD2, CRTC1, CRYBA1, CRYGD, CRYGN, CSDC2, CSE1L, CSPG4, CSPG5, CSRNP1, CSRNP2, CSRP1, CSRP2, CSTB, CSTPP1, CTCFL, CTF1, CTNNA1, CTNNBIP1, CTSZ, CTXND1, CTXND2, CUL1, CXCL12, CYB5A, CYCS, CYGB, CYP1B1, CYP46A1, CYRIA, CYRIB, CYSLTR2, CYTH1, DACT2, DAG1, DARS1, DAZL, DCHS2, DCP2, DCPS, DCUN1D5, DDC, DDI2, DDIT4, DDR1, DDX20, DDX27, DDX49, DDX54, DEDD2, DEGS1, DENND1C, DENND2D, DENND3, DENND5B, DERA, DFFA, DGKD, DGKZ, DHRS2, DIO1, DIP2B, DIP2C, DIRAS1, DIS3L2, DISP3, DKK3, DLAT, DLG5, DLK1, DLK2, DMRTB1, DNAAF1, DNAAF5, DNAAF8, DNAAF9, DNAH1, DNAJC18, DNASE2B, DNER, DNMBP, DNMT3B, DOC2B, DOCK6, DPEP1, DPF3, DPYSL5, DRC1, DRC7, DTL, DTX1, DTYMK, DUSP1, DUSP13B, DUSP2, DUSP7, DUT, DYNC2I1, DYNC2I2, DYSF, E2F1, ECE1, ECHDC3, EDDM13, EDN2, EFCAB6, EFR3B, EHD2, EID2B, EIF4H, ELAVL3, ELF3, ELOB, EMID1, EMP1, ENAM, ENG, ENHO, ENO1, ENPEP, ENPP2, EPB41L2, EPHA2, EPHB1, EPHB2, EPHX1, EPHX3, EPN3, EPS15L1, EPS8L2, ERAP2, ERBB4, ERCC2, ERLIN2, ERP29, ERVH48-1, ESF1, ESM1, ESRP2, ESRRB, ETV4, EVA1A, EVPL, EXOC3L2, EXOSC1, EXOSC5, EXOSC7, F2RL1, FABP3, FADD, FADS3, FAM107A, FAM110B, FAM131C, FAM151B, FAM167A, FAM169A, FAM180B, FAM184A, FAM186B, FAM193A, FAM209B, FAM220A, FAM221B, FAM222A, FAM32A, FAM53B, FAN1, FASN, FAXDC2, FBLN1, FBLN2, FBLN7, FBXL19, FBXO11, FBXO17, FBXO40, FECH, FGD2, FGFR1, FGFR3, FGFR4, FGR, FHIT, FIBCD1, FILIP1, FIS1, FITM2, FKBP4, FKBP8, FLNC, FLOT2, FLRT1, FLYWCH1, FMOD, FNDC7, FNDC9, FOXA3, FOXK1, FOXM1, FOXO1, FOXO6, FOXP4, FRMD1, FRY, FRZB, FSCN1, FSD1L, FSIP1, FST, FSTL1, FTCD, FTH1, FXN, FYN, FZD2, FZD7, G6PC3, GABRR1, GABRR2, GAL3ST2, GALNT10, GALNT14, GALNT5, GALNT8, GALR3, GAP43, GARIN5A, GATAD2B, GCGR, GDF11, GDF15, GDI2, GDPD3, GDPD5, GDPGP1, GGA2, GHRH, GHRL, GIPR, GJA10, GJC1, GJC3, GLCE, GLI3, GLIS2, GLYCTK, GLYR1, GNAZ, GNG3, GNLY, GNPNAT1, GOLGA3, GOLT1A, GORAB, GPER1, GPI, GPM6A, GPN1, GPR137B, GPR146, GPR17, GPR179, GPR20, GPR39, GPR61, GPR84, GPRIN1, GPRIN2, GPSM2, GRAMD2A, GRAMD4, GREB1, GREB1L, GRHL1, GRIP1, GRIP2, GRK1, GRM3, GRN, GSAP, GSG1L, GSTA4, GSTP1, GSTZ1, GTF2F2, GTF2H3, GTPBP4, GTSE1, H1-0, H4C12, HAAO, HACD3, HAS3, HDAC7, HDGF, HEBP1, HECA, HEG1, HELB, HEMK1, HEPACAM, HES6, HEYL, HHIPL1, HIC1, HIVEP3, HK3, HMGA1, HMOX1, HNF1A, HNRNPA1, HNRNPAB, HNRNPC, HNRNPM, HOGA1, HPCAL1, HPD, HPS3, HRC, HRCT1, HRH3, HROB, HSBP1, HSD17B2, HSD17B3, HSP90AA1, HSPG2, HTR2A, HYAL2, HYI, ICE2, ID1, ID3, IDNK, IFI27L1, IFIT2, IFITM3, IFRD2, IFT140, IFT38, IFT88, IGDCC3, IGDCC4, IGF2BP3, IGF2R, IGFBP2, IGFBP4, IGFN1, IKZF4, IL12A, IL21R, IL2RB, IL34, IL5RA, IL6, ILF3, ILRUN, IMPA2, INF2, INO80E, INPP5F, INSM2, INSYN2A, INVS, IP6K3, IQSEC1, IRAG2, IRAK1, IRF2BP2, IRGQ, ISLR, ISYNA1, ITGA6, ITGB1, ITPR3, JADE2, JMJD1C, JUP, KALRN, KANK1, KANK2, KANSL1, KASH5, KAT2B, KAT6B, KBTBD8, KCMF1, KCNAB1, KCNAB2, KCNB1, KCNC4, KCNE3, KCNG1, KCNH3, KCNH7, KCNJ10, KCNJ12, KCNJ5, KCNK15, KCNK3, KCNK5, KCNMB1, KCNN4, KCNQ2, KCNQ4, KCTD14, KCTD4, KCTD7, KDELR2, KDELR3, KDM5A, KIAA1328, KIAA1549L, KIAA1755, KIAA2012, KIF17, KIF1B, KIF26A, KIF2C, KIF5A, KIFC1, KLF13, KLHDC7A, KLHDC8A, KLHDC8B, KLHL41, KLHL6, KLHL7, KMT2A, KRT80, LAMA5, LAMB1, LAMC3, LAPTM5, LASP1, LASP1NB, LATS2, LBP, LCN12, LCN2, LCN9, LCOR, LCT, LDB2, LDB3, LDHA, LDHAL6B, LEFTY2, LFNG, LGALS1, LGALS9, LGI1, LHFPL5, LHX1, LIMD2, LIMK1, LIN7B, LIPG, LIPH, LITAF, LITAFD, LLGL1, LMAN1L, LMAN2, LMCD1, LMF1, LMNB2, LOC124906010, LOXHD1, LOXL2, LPCAT1, LPCAT2, LRGUK, LRP2, LRP4, LRRC15, LRRC39, LRRC42, LRRC43, LRRC45, LRRC49, LRRC4B, LRRC52, LRRC56, LRRC74B, LRRC75B, LRRC8A, LRRK1, LRRTM3, LRTM2, LSG1, LSM4, LSM5, LSM6, LSM7, LSR, LSS, LY6H, LYVE1, LZTS1, MAD2L2, MADCAM1, MAEA, MAGI3, MAML2, MAP1LC3B2, MAP1LC3C, MAP1S, MAP2K3, MAP7, MAPK1IP1L, MAPK8IP1, MAPKAPK3, MAPRE1, MAPT, MARCHF10, MARVELD1, MATN1, MB, MBNL2, MBP, MCF2L, MCL1, MCRS1, MDFIC, MDGA1, MDK, ME3, MEGF10, MEIOB, MELTF, METRNL, METTL24, METTL3, MEX3D, MFAP2, MFAP4, MFHAS1, MGAT1, MGAT3, MGAT5B, MGST2, MIA, MICAL2, MIDEAS, MIIP, MKNK2, MLEC, MLYCD, MMP15, MMP2, MMP21, MN1, MNMIP1, MORN4, MPC1, MPRIP, MRAS, MRE11, MRPL14, MRPL23, MRPL37, MRPL40, MRPL58, MRPS15, MRPS18A, MRPS21, MRPS27, MRTO4, MSANTD1, MSI1, MSI2, MSLN, MSMP, MTCH1, MTCL2, MTFMT, MTFP1, MTHFD1L, MTHFD2, MTMR3, MTSS1, MTSS2, MTX3, MUC20, MUC6, MVB12B, MXI1, MYBBP1A, MYDGF, MYG1, MYH15, MYH7, MYL10, MYL11, MYL6, MYL9, MYO10, MYO15A, MYO3B, MYO5C, MYOF, MYOM1, MYOZ3, MYRF, MYT1, N4BP3, NACAD, NADK, NAGLU, NANOS2, NANOS3, NARS1, NAT2, NAV3, NBAS, NBEAL2, NBPF1, NCALD, NCKIPSD, NDN, NDRG4, NDUFAB1, NDUFAF8, NDUFB7, NECAP1, NECTIN1, NECTIN3, NEDD1, NEK6, NEMP1, NEMP2, NENF, NET1, NEURL1, NFASC, NFKBIZ, NFYB, NGB, NHERF1, NHLH1, NINJ1, NIPA2, NIPAL4, NIPSNAP1, NKAIN4, NKD1, NMRAL1, NMT1, NNMT, NODAL, NOP16, NOTCH1, NOTCH3, NOVA2, NPPB, NPTX1, NR2E3, NRN1L, NRROS, NSD2, NSMCE4A, NT5C, NT5DC3, NTHL1, NTN3, NTN5, NTSR1, NUAK1, NUAK2, NUCKS1, NUDT16L1, NUF2, NUMBL, NUP210, NUP210L, NUP62, NUPR1, NUTF2, OAF, OAZ2, OGDHL, OIT3, OLFM2, OLFML2A, OLFML3, OMP, OPTC, OR9A2, ORAI1, OSBPL1A, OSBPL3, OSBPL5, OSCP1, OTOA, OTUB2, P2RX6, P2RY2, P2RY6, P4HA2, P4HB, PABPN1L, PACS1, PACS2, PACSIN1, PADI1, PADI3, PAFAH2, PAH, PAK1, PAK1IP1, PAK4, PALB2, PALD1, PALM, PAM, PAPOLB, PARD6B, PARP1, PARP16, PARS2, PARVG, PBX4, PCARE, PCBD1, PCDH19, PCDHGC5, PCED1B, PCNX4, PCP4, PDE1A, PDE6B, PDGFRB, PDIA5, PDLIM4, PDLIM7, PDZD2, PEBP4, PEDS1-UBE2V1, PEMT, PEPD, PFKL, PFKP, PGD, PHB1, PHF2, PHF5A, PHLDB2, PHRF1, PI4KA, PIANP, PIEZO1, PIF1, PIK3C2B, PIK3IP1, PILRA, PIM3, PIP4K2B, PISD, PITHD1, PITPNM2, PITPNM3, PKD1L1, PKDCC, PKLR, PKM, PLA2G6, PLAA, PLAAT4, PLCD3, PLCG2, PLCH1, PLCH2, PLD6, PLEKHB1, PLEKHF1, PLEKHG1, PLEKHG3, PLEKHG4B, PLEKHG6, PLEKHJ1, PLEKHO2, PLIN3, PLIN4, PLK1, PMM2, PMS1, PNMA1, PNPT1, PODN, PODXL, POLR1C, POLR2C, POLR2E, POLR2I, POLR3E, POLRMT, POMC, POMT1, PON3, POU2F2, POU3F1, POU5F2, PPARGC1B, PPP1CB, PPP1R10, PPP1R16B, PPP2R1B, PPP2R2B, PPP2R3A, PPP3CB, PPP4R4, PPP6R3, PPTC7, PRAM1, PRCP, PRDM11, PRDM16, PRDX3, PRDX6, PRELP, PREX2, PRICKLE2, PRKCH, PRLR, PRMT2, PROCR, PROX2, PRPH2, PRR35, PRR5-ARHGAP8, PRRG2, PRRT1, PRRX2, PRSS21, PRSS23, PRSS51, PSAPL1, PSAT1, PSD, PSD3, PSD4, PSMB3, PSMB5, PSMC3, PSMD13, PSMG4, PTGES, PTGIR, PTGIS, PTK6, PTMA, PTN, PTPN6, PTPRK, PTPRS, PTTG1IP, PXN, PYCR1, PYGL, QPRT, RAB11FIP1, RAB12, RAB3B, RAB3IL1, RAB42, RAB5C, RAB8A, RABGAP1, RAC1, RAC2, RACGAP1, RAI1, RAI14, RALGDS, RAP1GAP, RAPGEF4, RAPGEF5, RAPSN, RARS1, RASGRP4, RASL10A, RASL11B, RASSF2, RASSF3, RASSF5, RBFOX2, RBFOX3, RBIS, RBM17, RBPMS, RBPMS2, RERE, REXO2, RFC2, RFPL4B, RFX4, RGS12, RGS4, RGS6, RHBDF2, RHOA, RHOG, RHPN2, RILPL1, RIMBP2, RIMS4, RIN2, RIN3, RINL, RIPOR2, RIPOR3, RIPPLY3, RLBP1, RND2, RNF130, RNF157, RNF212, RNFT2, ROMO1, ROPN1L, ROR1, ROR2, RPA3, RPE65, RPH3A, RPL15, RPL31, RPL7, RPL9, RPP25, RPS14, RPS16, RPS19, RPS24, RPS26, RPS6KA1, RPS7, RPSA, RRAGD, RRAS, RRM1, RRP36, RRP8, RSL1D1, RSPH1, RSPH6A, RTN4, RTN4RL2, RUFY4, RUNX3, RUVBL1, RXFP4, S100A13, SACK1F, SACK1G, SAE1, SALL2, SAMD14, SAMD15, SAMHD1, SAPCD2, SARDH, SARM1, SAXO5, SBK1, SBK2, SCAND1, SCD5, SCGN, SCNN1B, SCUBE1, SDC1, SDC3, SDHB, SDK2, SEC31B, SELENOF, SELPLG, SEMA4A, SEMA7A, SERPINB1, SERPINF1, SERPING1, SERPINH1, SERTAD4, SETD6, SFN, SGCA, SH2B3, SH2D2A, SH2D5, SH3BGRL3, SH3BP1, SH3RF1, SH3TC1, SHANK2, SHB, SHISA4, SHISAL1, SHPK, SHROOM3, SIPA1L2, SIX5, SLC12A3, SLC12A7, SLC13A4, SLC16A3, SLC16A5, SLC16A8, SLC19A1, SLC1A3, SLC1A4, SLC1A5, SLC22A13, SLC22A7, SLC25A13, SLC25A33, SLC25A37, SLC25A51, SLC2A1, SLC2A3, SLC35D2, SLC39A4, SLC43A2, SLC45A3, SLC52A1, SLC5A10, SLC6A1, SLC6A12, SLC6A6, SLC75A1, SLC7A14, SLCO2A1, SLFNL1, SLIT1, SLITRK6, SMAD9, SMARCC1, SMIM1, SMIM19, SMNDC1, SMTNL2, SNAI1, SNAP23, SNAPC3, SNPH, SNRPA, SNTG2, SNU13, SNX31, SOBP, SOHLH2, SORCS2, SORCS3, SORL1, SOWAHA, SOX10, SOX13, SP1, SPAG4, SPATA22, SPATA25, SPATA33, SPATS1, SPATS2L, SPC24, SPCS3, SPEG, SPHK1, SPINDOC, SPIRE2, SPMIP9, SPOCD1, SPOCK2, SPR, SPSB1, SPTAN1, SPTBN4, SRCIN1, SREBF1, SRGAP3, SRM, SRRM3, SRSF3, SRSF9, SSC4D, SSC5D, SSMEM1, SSRP1, SSTR5, ST14, STAB1, STAC3, STAP2, STAR, STEAP3, STH, STIL, STK24, STK38L, STON1, STX1B, STYXL2, SULF1, SULF2, SULT2B1, SUMO1, SUMO4, SUN2, SUPT4H1, SUSD1, SUSD6, SUV39H1, SV2C, SVIL, SYNCRIP, SYNGR1, SYT11, SYTL1, TACO1, TAF5L, TAFA4, TAFA5, TAGLN, TAGLN3, TALDO1, TBC1D10A, TBC1D8, TBXA2R, TCEA1, TCF20, TCIRG1, TCP10L, TCP11, TEAD3, TECR, TEK, TEKT1, TEKT5, TEKTIP1, TENM2, TENM4, TESC, TEX46, TFAP4, TFB2M, TGFBI, TGM2, TH, THOP1, THRAP3, TIMELESS, TIMM17A, TKT, TKTL1, TM6SF1, TMA7, TMED9, TMEFF1, TMEM106C, TMEM114, TMEM119, TMEM121B, TMEM160, TMEM170A, TMEM177, TMEM191C, TMEM214, TMEM216, TMEM220, TMEM231, TMEM240, TMEM51, TMEM54, TMEM72, TMEM92, TMIGD2, TMPRSS9, TMX2, TNFAIP3, TNFRSF10C, TNFRSF1B, TNNC2, TNPO3, TNRC6B, TNS2, TOMM22, TOMM7, TOP1MT, TOR4A, TOX2, TP53AIP1, TP53BP1, TPD52L2, TPM1, TPM4, TPO, TPT1, TRABD, TRAF1, TRAF3IP2, TRAF4, TRAIP, TRAM2, TRANK1, TRAP1, TRAPPC6A, TRH, TRIB1, TRIM14, TRIM26, TRIM37, TRIM47, TRIM56, TRIML2, TRIP13, TRMT61A, TRPM5, TRPV3, TRUB2, TSGA10IP, TSKS, TSKU, TSPAN18, TSPAN33, TSPAN9, TSPYL5, TSR1, TSSC4, TTBK1, TTC9B, TTLL1, TTR, TUBB2A, TUBB6, TUBG1, TUBGCP3, TUFM, TWIST2, UBA2, UBALD1, UBAP1L, UBE2G1, UBE2N, UBE2V1, UBR1, UCHL1, UCHL5, UCN2, UMPS, UNC13D, UNG, UPK3B, UQCR10, UQCR11, UQCRH, URI1, USP2, USP28, VASN, VCF1, VKORC1, VPS37B, VRTN, VSTM2L, VWA5B1, VWDE, WARS1, WASF2, WDR18, WDR37, WDR4, WDR5, WEE1, WFDC1, WFIKKN2, WFS1, WNT2B, WSCD2, XBP1, XNDC1N, XPNPEP2, XPR1, XRCC3, XTBD1, XYLT1, XYLT2, YIPF2, YPEL2, YWHAG, YWHAH, ZAP70, ZBTB24, ZBTB42, ZC3H12A, ZC3H12D, ZCCHC24, ZCCHC3, ZDHHC1, ZDHHC11B, ZDHHC12, ZDHHC20, ZDHHC22, ZKSCAN1, ZMIZ1, ZMYND19, ZNF251, ZNF346, ZNF366, ZNF408, ZNF436, ZNF462, ZNF551, ZNF554, ZNF57, ZNF574, ZNF581, ZNF589, ZNF608, ZNF609, ZNF618, ZNF623, ZNF703, ZNF750, ZNF764, ZNF782, ZNF785, ZNF787, ZNF79, ZNRF3, ZP1, ZP3, ZZEF1
